Gene lists read by software from the paper's tables and supplementary files (Rummagene). Names were converted to human gene symbols, whatever the organism studied; row order is not kept.

Genes (33): A2M, AHNAK, ALB, CFL1, CNN1, DEFA3, FGA, GSTP1, H1-4, H2AC18, H3-3A, H3C15, H4C1, HBA1, HBB, HNRNPA2B1, HNRNPR, IFITM3, KRT18, KRT8, LTF, PRDX5, PTBP1, PYY, RPL31, RPL37A, RPS11, RPS27L, RTN4, SNRPE, TMSB10, TMSB4X, VIP
Column: jgo-14-02-705.nxml--Gene_name
Caption: HBB, and KRT18 and 5 down-regulated proteins: IGKV2-30, A2M, HIST1H4A, ANXA2P2, and FGA (12-18) (**Table 3**)  Detailed potential function of top 10 differential expressed protein at presentUp-regulatedHIST1H2BCHIST2H3AHBBKRT18Down-regulatedA2MHIST1H4AANXA2P2FGA

Genes (6): A2M, FGA, H3C15, H4C1, HBB, KRT18
Column: jgo-14-02-705.nxml--Unnamed_0

Paper: PMC10186523
